Paper: PMC9663804
Source: Rummagene, which extracts columns of genes from supplementary tables. Genes are given as human symbols even where the study used another organism, and not in the table's order.

Column: Table_2.XLSX-Cluster1-Gene_symbol; Table_2.XLSX-Cluster1-Ensembl_ID; Table_2.XLSX-Cluster1-Gene_name; Table_2.XLSX-Cluster1_info-Gene_name
Caption: Gene list of differentially expressed clusters described in Figure 8. For each unique cluster, p-value, FDR adjusted p-value and fold changes are listed for M0, M1, and M2 comparisons. Additional info for each cluster 1 through 6 contains full gene description, protein family, and biological processes associated with each gene  Click here for additional data file
Genes (20): CCDC102A, GBP1, GBP6, HSPA9, IMMT, INSIG1, JAK2, LPIN2, MARK3, NDUFS1, PSMB9, PTP4A1, RBM47, RIC1, RRAGC, SLAMF8, TGM2, TOP1, VAC14, WARS1

Column: Table_2.XLSX-Cluster_2-Gene_symbol; Table_2.XLSX-Cluster_2-Ensembl_ID; Table_2.XLSX-Cluster_2-Gene_name; Table_2.XLSX-Cluster2_Info-Gene_name
Genes (19): ATP10D, CD38, CEBPB, CIAO2A, CYP1B1, FAM53B, FGD2, FNBP1, GIMAP4, GLUL, GRINA, IKZF1, MAPK14, PGM1, PRNP, STARD7, STOM, TMEM106C, TNFSF10

Column: Table_2.XLSX-Cluster3-Gene_symbol; Table_2.XLSX-Cluster3-Ensembl_ID; Table_2.XLSX-Cluster3-Gene_name
Genes (10): ACOX1, CIITA, CREBL2, FSCN1, HLA-DQB2, MAT2A, PLXNA1, TAX1BP1, VAT1, XPNPEP1

Column: Table_2.XLSX-Cluster3_info-Gene_name
Genes (9): ACOX1, CIITA, CREBL2, FSCN1, MAT2A, PLXNA1, TAX1BP1, VAT1, XPNPEP1

Column: Table_2.XLSX-Cluster4-Gene_symbol; Table_2.XLSX-Cluster4-Ensembl_ID; Table_2.XLSX-Cluster4-Gene_name; Table_2.XLSX-Cluster4_Info-Gene_name
Genes (21): A4GALT, AAK1, ABHD12, AHR, CD9, CHSY1, CSF2RB, EPS15, GK5, LEPROT, LIPA, NIBAN1, PGRMC1, PIK3CB, PLA2G7, PRDM1, SEMA7A, SH3KBP1, SRGN, TASOR, WDR11

Column: Table_2.XLSX-Cluster6-Gene_symbol; Table_2.XLSX-Cluster6-Ensembl_ID; Table_2.XLSX-Cluster6-Gene_name
Genes (13): C5AR1, ELMO1, IL1RAP, ITGAM, IVNS1ABP, JMJD1C, JUN, KCTD12, NQO1, PACS2, PLEC, SPTAN1, ULK2

Column: Table_2.XLSX-Cluster6_info-Gene_name
Genes (12): C5AR1, ELMO1, IL1RAP, ITGAM, IVNS1ABP, JMJD1C, KCTD12, NQO1, PACS2, PLEC, SPTAN1, ULK2

Column: Table_1.XLSX-M2_vs_M1-Gene_symbol
Caption: processes such as humoral immune response, oxidative cell stress and apoptotic cell pathways (see **Supplementary Table S1**)  Full protein coding gene list of RNA sequencing results; table includes DESEQ comparison results between M0, M1, and M2 macrophages with log2 fold change, FDR and p values for each comparison  Click here for additional data file
Genes (45): ACKR3, ANKRD22, ASPHD2, B3GNT5, BCL2L14, C1R, CALD1, CCL13, CD1C, CD28, CST7, CXCL10, CXCL14, CXCL6, EREG, FCER2, FLRT2, GPR31, HBEGF, IDO1, IGSF10, IL21R, IL31RA, IRF4, JAM3, KANK2, LPCAT2, MCTP1, MCTP2, MS4A2, NDP, NEURL3, NPNT, P2RY14, PRSS23, RALGPS2, SAMD4A, SCN2B, SELENOP, SLAMF6, SLC1A3, SOCS2, THBS1, TIMP3, VCAN

Column: Table_1.XLSX-M1_vs_M0-Gene_symbol
Genes (43): ACKR3, C1R, C3, CCL13, CD28, CLNK, CXCL10, CXCL6, CXCR4, CYTIP, DHRS3, EEPD1, GAP43, GPR31, HGFAC, IDO1, IGSF10, LIPG, NEURL3, PLA2G2F, PLA2G5, PLAAT4, PLK2, PPA1, PRSS23, RGS4, S100A12, SAMD4A, SCTR, SELENOP, SEMA6A, SLC25A48, SLC7A8, SOCS1, SOCS2, SOX4, STEAP2, TEK, THBS1, TIMP4, TMEM71, TMLHE, TNFSF8

Column: Table_1.XLSX-M2_vs_M0-Gene_symbol
Genes (44): ACVRL1, AK9, ARHGAP6, BATF3, CALCRL, CALD1, CD1C, CD209, CLEC12A, CXCL14, DGKG, EDN1, F2RL3, FAM167A, FCER2, FOXI2, HK3, IL13RA2, ITGA6, LRGUK, MCTP1, MET, MPO, MPP2, NFE2, PLA2G2F, PLA2G5, S100A12, SLAMF6, SLC1A3, SLC1A7, SLC25A48, SLC2A5, SLC39A14, STAC2, SULF1, THBD, TIMP3, TMLHE, TNFSF8, TRMT9B, UST, VIPR2, ZEB1
